Paper: PMC11540836
Gene lists read by software from the paper's tables and supplementary files (Rummagene). Names were converted to human gene symbols, whatever the organism studied; row order is not kept.

Column: CAM4-13-e70327-s002.docx-0-Supplementary_Table_1_SNPs_used_for_nonimmune_function_analyses_2
Genes (7): ADCY3, ACOXL, CASTOR1, ITPR3, ANXA11, FAM117B, INS-IGF2
